Source: Rummagene, which extracts columns of genes from supplementary tables. Genes are given as human symbols even where the study used another organism, and not in the table's order.

Genes (15): GALNT3 ASPM PCSK6 SAMD5 SRCIN1 ELF5 SYTL2 PPP1R9A GOLM1 ALCAM SLC7A11 SNX22 ATP8A1 FOXD1 CADM1
Column: 12967_2023_4146_MOESM1_ESM.docx-1-Gene_name
Caption: Total RNA was isolated using RNAiso Plus (9**1**)  Additional file 1: Table S1 The primer, RNAi and shRNA sequences used in this article. Table S2 The intersection of differential genes among CPGEA, GSE45016 and GSE67872. Table S3 Associations between SYTL2 expression and clinicopathological characteristics of PCa patients in TCGA database. Table S4 Associations between SYTL2 expression and clinicopathological characteristics of PCa patients in CPGEA database

Paper: PMC10161564
